Paper: PMC8996591
Gene lists read by software from the paper's tables and supplementary files (Rummagene). Names were converted to human gene symbols, whatever the organism studied; row order is not kept.

Column: 12943_2022_Article_1561.nxml--Cell_Type
Caption: secrete the cytokines IL-12, IL-15, and IL-18; and then recognize and eliminate tumor cells [2**3**]  Targeted antigens of CAR-T cells, CAR-NK cells and CAR-Ms in cancersCD8+ T cellCD20CD22CD30CD33CD56CD70CD133CD138CD171HER2EGFRMSLNLMP1FR-αEGFRIIIGPC3PSCAMUC1MAGE-A1/3/4EPCAMPSMAAXLMUC16DR5c-METBCMACS1/SLAMF7NKG2DCLL-1CEANK cellCD7CD19CD38CD123CS1EBNA3CEGFRvIIIGD2GPA7HER-2HLA-A2HLA-DRHLA-GMacrophage
Genes (28): GPC3, CD33, HLA-G, CD7, CD19, ERBB2, CD70, CD38, PDLIM7, EGFR, AXL, TNFRSF10B, IL3RA, PSCA, CD22, L1CAM, MUC1, PROM1, EPCAM, NCAM1, TNFRSF17, KLRK1, CLEC12A, MSLN, FOLH1, TNFRSF8, MUC16, SDC1
